Paper: PMC8174577
Gene lists read by software from the paper's tables and supplementary files (Rummagene). Names were converted to human gene symbols, whatever the organism studied; row order is not kept.

Column: nihms-1595871.nxml--Gene; NIHMS1595871-supplement-1.docx-7-Gene
Caption: with the risk of hypoglycemia in EAs in either minimally or fully adjusted models (**Table 3**)  Association between candidate variants and sulfonylurea-related hypoglycemia in European American patientsp-valueCYP2C9ABCC8 (SUR1)KCNJ11TCF7L2NOS1APIRS1CDKAL1KCNQ1POR
Genes (8): CDKAL1 CYP2C9 IRS1 KCNJ11 KCNQ1 NOS1AP POR TCF7L2

Column: NIHMS1595871-supplement-1.docx-3-Gene
Caption: adults (≥18 years) with T2DM that were prescribed a second-generation sulfonylurea (glyburide, glipizide, glimepiride) (**Supplementary Table 1**)
Genes (9): ABCC8 CDKAL1 CYP2C9 IRS1 KCNJ11 KCNQ1 NOS1AP POR TCF7L2
